Paper: PMC10556862
Source: Rummagene, which extracts columns of genes from supplementary tables. Genes are given as human symbols even where the study used another organism, and not in the table's order.

Column: DataSheet_3.docx-2-Closest_gene
Caption: Click here for additional data file
Genes (17): ASPSCR1 CIMIP4 VPS8 CDK7 CPLX1 SLC25A51 DTNBP1 FKTN TMEM72 CCBE1 CCNI PAFAH2 PXDN SRC CDCA2 BCAS3 LHFPL2
